Paper: PMC5732732
Gene lists read by software from the paper's tables and supplementary files (Rummagene). Names were converted to human gene symbols, whatever the organism studied; row order is not kept.

Column: oncotarget-08-103340-s003.xlsx-COMBO_270_gene-_microarray_data-Expression_values_log_scale_of_the_COMBO_270_gene_list_in_NSCLC_cell_line_duplicates
Caption: five lists of genes whose expression has been previously associated to EMT (Table 4; **Supplementary Table 3**)
Genes (270): ABCA1, ABLIM1, ACTA2, ADGRG1, ADRB2, AKT1, ALDH1A3, ANKRD22, ANTXR2, AP1M2, ARHGEF5, AXL, BIK, BMP7, BSPRY, CA2, CALD1, CAMK2N1, CARD6, CAV2, CCN2, CD24, CDC50B, CDH1, CDH2, CDH3, CDK14, CDKN2C, CLDN1, CLDN3, CLDN7, COL1A1, COL1A2, COL5A2, COL6A1, COL6A3, CRB3, CTNNBIP1, CTSV, CXADR, CXCL16, CYP1B1, DCN, DEPP1, DES, DESI1, DKK1, DKK2, DKK3, DKK4, DSC3, DSG1, DSG2, DSG4, DSP, DVL1, DVL2, DVL3, EGF, ELF3, ELMO3, EML1, EMP3, ENPP5, EOMES, EP300, EPCAM, EPHA1, EPN3, EPPK1, ESRP1, EVPL, F11R, FAM169A, FBLN5, FBN1, FGF2, FGFBP1, FGFR3, FN1, FOXC1, FST, FSTL1, FZD7, GALNT10, GALNT3, GALNT5, GJB3, GNG11, GPX3, GRHL1, GRHL2, GSC, GSK3B, HMGA2, HNF4A, HOOK1, HRAS, IFI30, IGFBP3, IGFBP4, IGSF5, IL18, IL1R1, IL1RN, ILK, ITGA5, ITGAV, ITGB1, ITGB6, JAG1, JAG2, JAM3, JUP, KDF1, KLC3, KLF17, KLK10, KLK7, KRT14, KRT15, KRT17, KRT18, KRT19, KRT7, KRT8, KRTCAP3, LAD1, LAMA1, LIX1L, LOX, LSR, LTBP1, LTBP2, LUM, MAL2, MAP1B, MAP7, MAPK13, MAPK14, MAPK8, MISP, MITF, MME, MMP9, MPP7, MPZL2, MSANTD3-TMEFF1, MSN, MST1R, MYL9, MYO5B, NECTIN1, NECTIN4, NODAL, NOG, NOTCH1, NR2F1, NUDT13, OCLN, OVOL2, PDGFA, PDGFB, PDGFC, PDGFD, PDGFRB, PKP2, PLAT, PLEK2, PLPP3, PLS1, PLXNB1, PPARG, PPL, PRKCA, PRR5, PRRG4, PRSS22, PRSS8, PTGER2, PTP4A1, PTX3, RAB25, RAC1, RAP1A, RAP1B, RECK, RGS2, S100A14, S100A4, S100P, SCNN1A, SCUBE3, SDC1, SERINC2, SERPINB1, SERPINE1, SERPINE2, SH3YL1, SHH, SLC22A4, SLC27A2, SLC44A2, SLC7A5, SLPI, SMAD2, SMAD3, SMAD7, SMPDL3B, SNAI1, SNAI2, SNAI3, SORL1, SOX10, SPARC, SPINT1, SPINT2, SPOCK1, SPP1, SPRED2, SRC, SRGN, SSH3, ST14, ST6GALNAC2, STAP2, STAT3, STEAP1, SULF1, SYDE1, SYT11, TACSTD2, TAGLN, TC2N, TCF3, TCF4, TFPI, TFPI2, TGFB1, TGFB2, TGFB3, TGM2, TIMP1, TJP3, TM4SF4, TMC4, TMEM125, TMEM132A, TMEM158, TNFAIP6, TNFRSF21, TPM1, TSKU, TSPAN1, TSPAN13, TUBA1A, TWIST1, VCAN, VIM, VPS13A, VTN, WNT11, WNT3A, WNT5A, WNT5B, XXYLT1, YY1, ZEB1, ZHX2, ZNF165

Column: oncotarget-08-103340-s003.xlsx-Byers_et_al-EMT-related_gene_list_of_Byers_et_al
Caption: five lists of genes whose expression has been previously associated to EMT (Table 4; **Supplementary Table 3**)
Genes (76): ADGRF1, ADGRG1, ANKRD22, ANTXR2, AP1M2, AXL, BSPRY, C1orf116, CARD6, CDC50B, CDH1, CDH3, CDS1, CLDN4, CLDN7, CRB3, DSP, ELMO3, ENPP5, EPB41L5, EPCAM, EPHA1, EPN3, EPPK1, ERBB3, ESRP1, EVPL, F11R, FN1, FXYD3, GALNT3, GALNT5, GRHL1, GRHL2, HNMT, ITGB6, KDF1, KLC3, KRT19, KRTCAP3, LIX1L, MAL2, MAPK13, MMP2, MPP7, MPZL2, MUC1, NRP1, PATJ, PPARG, PRR5, PRSS22, PRSS8, RAB25, RBPMS, S100A14, SCNN1A, SERINC2, SH3YL1, SHROOM3, SPINT2, SSH3, ST14, STAP2, TACSTD2, TC2N, TGFB1, TJP3, TMC4, TMEM125, TMEM45B, TNFRSF21, TSKU, VIM, XXYLT1, ZEB1

Column: oncotarget-08-103340-s003.xlsx-Huang_et_al-EMT-related_gene_list_of_Huang_et_al
Caption: five lists of genes whose expression has been previously associated to EMT (Table 4; **Supplementary Table 3**)
Genes (33): AP1M2, ARHGEF5, CD99L2, CDH1, CDH3, CTAGE6, DDR1, EMP3, EPCAM, ESRP1, GRHL1, GRHL2, HOOK1, ITGA5, JUP, LLGL2, LSR, MAL2, MAP7, MISP, MYO5B, PKP2, PRSS8, RAB25, S100A14, SLC44A2, SPINT1, ST14, SYDE1, TC2N, VIM, ZEB1, ZNF165

Column: oncotarget-08-103340-s003.xlsx-Gröger_et_al-EMT-related_gene_list_of_Gröger_et_al
Caption: five lists of genes whose expression has been previously associated to EMT (Table 4; **Supplementary Table 3**)
Genes (131): ABCA1, ABLIM1, ADAM12, ADRB2, AGR2, ALDH1A3, ANK3, BIK, CA2, CCN2, CD24, CDC50B, CDH1, CDH11, CDH2, CDK14, CDKN2C, CDS1, COL1A1, COL3A1, COL5A1, COL6A1, COL6A3, CTSV, CXADR, CXCL16, CYP1B1, DCN, DEPP1, DLC1, DSG3, ELF3, EML1, EMP3, EPCAM, EPHA1, FAM169A, FBLN1, FBLN5, FBN1, FGF2, FGFR1, FGFR2, FGFR3, FN1, FST, FSTL1, FXYD3, GALNT10, GJB3, GPX3, HAS2, IFI30, IGFBP3, IL18, IL1R1, JUP, KLK10, KLK7, KRT15, KRT17, LAD1, LAMC2, LOX, LSR, LTBP1, LTBP2, LUM, MAP1B, MAP7, MBP, MME, MMP2, MPZL2, MTUS1, MYL9, NID2, NR2F1, NREP, NRP1, OCLN, OVOL2, PKP2, PLAT, PLPP3, PLS1, PLXNB1, PMP22, PPL, PRKCA, PRRG4, PRSS8, PTGER2, PTX3, RAPGEF5, RECK, RGS4, RHOD, S100P, SERPINB1, SERPINE1, SERPINE2, SLC22A4, SLC27A2, SLC7A5, SLPI, SMPDL3B, SORL1, SPINT1, SPOCK1, SRGN, ST6GALNAC2, SULF1, SYK, SYNE1, SYT11, TAGLN, TFPI, TGM2, TMEM158, TNFAIP6, TPD52L1, TPM1, TSPAN1, TUBA1A, VCAN, VIM, WNT5A, ZEB1, ZHX2, ZNF165

Column: oncotarget-08-103340-s003.xlsx-PAHS-090-EMT-related_genes_of_the_PAHS-090_kit_Qiagen_http_www_sabiosciences_com_rt_pcr_product_HTML_PAHS-090Z_html
Caption: five lists of genes whose expression has been previously associated to EMT (Table 4; **Supplementary Table 3**)
Genes (83): AHNAK, AKT1, BMP1, BMP7, CALD1, CAMK2N1, CAV2, CDH1, CDH2, COL1A2, COL3A1, COL5A2, CTNNB1, DESI1, DSC2, DSP, EGFR, ERBB3, ESR1, F11R, FGFBP1, FN1, FOXC2, FZD7, GNG11, GSC, GSK3B, IGFBP4, IL1RN, ILK, ITGA5, ITGAV, ITGB1, JAG1, KRT14, KRT19, KRT7, MAP1B, MITF, MMP2, MMP3, MMP9, MSANTD3-TMEFF1, MSN, MST1R, NODAL, NOTCH1, NUDT13, OCLN, PDGFRB, PLEK2, PTK2, PTP4A1, RAC1, RGS2, SERPINE1, SMAD2, SNAI1, SNAI2, SNAI3, SOX10, SPARC, SPP1, STAT3, STEAP1, TCF3, TCF4, TFPI2, TGFB1, TGFB2, TGFB3, TIMP1, TMEM132A, TSPAN13, TWIST1, VCAN, VIM, VPS13A, WNT11, WNT5A, WNT5B, ZEB1, ZEB2

Column: oncotarget-08-103340-s003.xlsx-R_D-EMT-related_genes_of_the_R_D_System_https_www_rndsystems_com_research-area_epithelial-to-mesenchymal-transition
Caption: five lists of genes whose expression has been previously associated to EMT (Table 4; **Supplementary Table 3**)
Genes (93): ACTA1, ACTA2, AKT1, BMP7, CDH1, CDH2, CLDN1, CLDN3, CLDN4, COL1A1, CTNNB1, CTNNBIP1, DDR2, DES, DKK1, DKK2, DKK3, DKK4, DSC2, DSC3, DSG1, DSG2, DSG4, DVL1, DVL2, DVL3, EGF, EOMES, EP300, F11R, FGF1, FN1, FOXC1, GSC, GSK3B, HGF, HMGA2, HNF4A, HRAS, IGSF5, ILK, ITGAV, ITGB1, JAG1, JAG2, JAM2, JAM3, KLF17, KRT14, KRT18, KRT19, KRT8, LAMA1, LAMA3, MAPK14, MAPK8, MMP2, MMP9, NECTIN1, NECTIN2, NECTIN3, NECTIN4, NOG, OCLN, PDGFA, PDGFB, PDGFC, PDGFD, PTK2, RAP1A, RAP1B, S100A4, SCUBE3, SDC1, SHH, SMAD2, SMAD3, SMAD7, SNAI1, SNAI2, SOX10, SPRED2, SRC, STAT3, TGFB1, TM4SF4, TWIST1, TWIST2, VIM, VTN, WNT3A, WWTR1, YY1

Column: oncotarget-08-103340-s003.xlsx-CO_59-Genes_selected_by_the_cut-off_on_gene_expression_method_CO_59_gene_list
Caption: five lists of genes whose expression has been previously associated to EMT (Table 4; **Supplementary Table 3**)
Genes (59): ADRB2, AP1M2, ARHGEF5, CD24, CDC50B, CDH1, CDH3, CLDN7, CTNNBIP1, CTSV, DEPP1, EPCAM, EPHA1, ESRP1, F11R, FAM169A, FOXC1, FZD7, GALNT3, GJB3, GRHL2, IFI30, JUP, KDF1, KLC3, KRT19, KRT7, LAD1, LAMA1, MAL2, MAP1B, MAP7, MAPK13, MPP7, MST1R, MTUS1, NECTIN4, OCLN, OVOL2, PDGFD, PKP2, PLEK2, PLS1, S100P, SERPINE2, SLC44A2, SLPI, SMAD7, SMPDL3B, SPINT1, SRGN, ST14, STEAP1, SYDE1, SYT11, TACSTD2, TGFB1, TWIST1, VCAN

Column: oncotarget-08-103340-s003.xlsx-SVM_85-Genes_selected_by_Support_Vector_Machines_classification_SVM_85_gene_list
Caption: five lists of genes whose expression has been previously associated to EMT (Table 4; **Supplementary Table 3**)
Genes (85): ALDH1A3, ANKRD22, ARHGEF5, AXL, BIK, CCN2, CDC50B, CDH1, CDH3, CLDN3, CLDN7, COL1A1, COL6A1, CRB3, CTSV, CXADR, DCN, DSG2, DSP, ELF3, EML1, EPCAM, EPHA1, F11R, FAM169A, FGFBP1, FOXC1, FZD7, GALNT3, GRHL2, IFI30, IL1R1, JAG2, JUP, KLC3, KRT15, KRT18, KRT19, KRT7, LAD1, LIX1L, LOX, LSR, LUM, MAL2, MAPK13, MISP, MITF, MME, MMP9, MPP7, MST1R, MYL9, NUDT13, OCLN, OVOL2, PDGFRB, PLEK2, PPARG, PRSS22, RAB25, SCNN1A, SERPINE1, SH3YL1, SLPI, SMAD7, SMPDL3B, SPARC, SPINT1, SRGN, ST14, STEAP1, SYDE1, TACSTD2, TC2N, TCF4, TGFB1, TIMP1, TMEM125, TSPAN1, VCAN, VIM, WNT5A, WNT5B, ZNF165

Column: oncotarget-08-103340-s003.xlsx-PROF_58-Genes_selected_by_expression_profile_analysis_PROF_58_gene_list
Caption: five lists of genes whose expression has been previously associated to EMT (Table 4; **Supplementary Table 3**)
Genes (58): ABLIM1, ADRB2, AP1M2, ARHGEF5, CA2, CARD6, CD24, CDC50B, CLDN7, CTSV, DEPP1, DVL3, EPHA1, ESRP1, EVPL, FAM169A, FOXC1, FZD7, GALNT3, HNF4A, JUP, KDF1, KLC3, KRT14, KRT7, LAMA1, MAP1B, MAPK13, MAPK14, MITF, MST1R, MTUS1, NECTIN4, NOTCH1, PDGFC, PDGFD, PLXNB1, S100P, SERPINE2, SHH, SLC44A2, SLPI, SMAD7, SMPDL3B, SPINT1, SPRED2, SRGN, ST14, STEAP1, SYDE1, TACSTD2, TGFB1, TGFB3, TMEM132A, TNFAIP6, TWIST1, VCAN, VTN

Column: oncotarget-08-103340-s003.xlsx-INT_25-Pathway_annotations_of_the_INT_25_gene_list
Caption: five lists of genes whose expression has been previously associated to EMT (Table 4; **Supplementary Table 3**)
Genes (26): ARHGEF5, CDC50B, CLDN7, CTSV, EPHA1, FAM169A, FOXC1, FZD7, GALNT3, ID1, JUP, KLC3, KRT7, MAPK13, MST1R, SLPI, SMAD7, SMPDL3B, SPINT1, SRGN, ST14, STEAP1, SYDE1, TACSTD2, TGFB1, VCAN

Column: oncotarget-08-103340-s004.xlsx-transcript-level-Unnamed_1
Caption: expression profile of some largely used stemness markers could not predict such stem-like behavior (**Supplementary Table 4**)
Genes (13): ALCAM, ALDH1A1, BMI1, CD24, CD44, CXCR4, EPCAM, MYC, NANOG, PECAM1, POU5F1, PROM1, SOX2

Column: oncotarget-08-103340-s004.xlsx-transcript-level-Unnamed_2
Caption: expression profile of some largely used stemness markers could not predict such stem-like behavior (**Supplementary Table 4**)
Genes (5): ALCAM, ALDH1A1, PECAM1, POU5F1, PROM1

Column: oncotarget-08-103340-s002.xlsx-ERL-resistant_DE_genes-Unnamed_1
Caption: 5/6 comparison of expression levels between erlotinib-resistant cell lines and erlotinib-sensitive parental cell lines (**Supplementary Table 2**)
Genes (467): ABCA13, ACMSD, ACY3, ADGRG2, ADGRG7, ADORA1, ADTRP, AEBP1, AHNAK2, AIFM2, AKR1C8, AKT3, ALDH3B1, ALOX5AP, ANKRD29, ANOS1, ANXA10, AOAH, AOPEP, AP1M2, APC2, APOBEC1, APOH, AQP4, ARHGAP15, ARHGAP22, ARHGAP6, ARHGEF18, ARHGEF26, ARHGEF4, ARMC2, ART3, ATP8A1, AXL, B3GNT6, BAIAP3, BBS9, BCAM, BHLHE41, BST2, C10orf95, C11orf96, C16orf86, C19orf81, C1QL4, C1QTNF1, C1S, C1orf116, CA12, CAGE1, CALB1, CAPZA3, CARD11, CASP1, CATIP, CAVIN2, CBY2, CCDC32, CCDC7, CCDC80, CCDC9B, CCL23, CCN5, CD1B, CD40, CD5, CD8B, CDC42BPG, CDC50B, CDH3, CDHR5, CDK1, CDKN2B, CEACAM3, CEACAM6, CEACAM7, CEBPB, CELF2, CFAP144, CFAP157, CFAP68, CFI, CHIA, CIP2A, CKB, CKMT1A, CLGN, CLIC3, CLMP, CLSTN2, COL28A1, COL4A6, COL6A3, CREB5, CSF2, CST6, CST7, CXCL6, CXCR1, CYP2S1, CYP4B1, CYRIA, CYTIP, DAB2IP, DBNDD1, DCDC1, DENND2A, DGLUCY, DKK3, DLG2, DMBX1, DNAJC22, DNAJC3, DOCK10, DOCK4, EFCAB10, EFNB3, EGFR, EGLN3, EIF3A, ENPP3, ENPP5, ENTPD1, EPB41L1, EPB41L4A, ETNK1, FA2H, FAM174B, FAM178B, FAM20A, FAM50B, FAR2, FBLN2, FGD3, FGF13, FGFR1, FGG, FMO5, FREM1, FSD1L, FUOM, FXYD3, FZD7, GALNT5, GAS6, GATA6, GCM2, GFPT2, GIMAP2, GIP, GLI3, GNG7, GPIHBP1, GPM6B, GPR63, GPR68, GPRIN2, GPX2, GRAMD1A, GREM1, GSTA4, GSTM5, GTSF1, GYG2, GYPE, HABP2, HACD4, HAS3, HAVCR2, HID1, HNF1A, HOMER3, HOPX, HPGD, HPN, HTR1A, HTRA1, ICAM2, ID4, IFI27, IFNG, IFNL3, IGF1, IGFBP2, IGFBP7, IL11, IL1A, IL1B, IL1RAPL1, IL31RA, IL4I1, IL4R, IL6, IL7, INF2, INHBB, IRAK2, IRF8, ITGB2, ITGB8, ITLN1, ITPK1, ITPKA, ITPRIP, KCNE5, KCNMB4, KCNS3, KIF12, KLC3, KLF8, KLHDC9, KLHL31, KLK7, KLK8, KMT5C, KRT20, KRT25, KRT4, KRT6A, KRT6C, KRT8, KRT83, KRT86, KRTAP22-1, KRTAP4-1, LAMA5, LAYN, LGALS12, LGALS7, LHX1, LIG4, LIMCH1, LIX1L, LLGL2, LMO3, LMO7, LMOD1, LMTK3, LNX1, LOX, LPCAT1, LRRN4, LRRTM1, LSP1, LUM, LY75, LY9, MAB21L4, MAGEH1, MAGIX, MAMDC2, MAP1LC3C, MAP2K6, MAPK3, MARCO, MCTS2, MDGA1, MEIS3, MFSD2A, MMAA, MMP1, MPV17L, MROH6, MS4A6A, MSRB3, MT4, MTRES1, MTUS1, MUC1, MUC16, MXRA8, NAPSA, NCR3, NDNF, NEBL, NELL1, NEURL3, NIBAN1, NKX2-8, NLGN4X, NMNAT2, NOSTRIN, NPTX2, NR2F1, NRAP, NRN1, NSG1, NTNG1, NXF3, ODAD2, OOSP1, OR10G3, OR5A1, OR5A2, OR8B4, OR8U8, PAK5, PAQR5, PARP6, PARP9, PATL2, PAX6, PCDH7, PCDH9, PCDHB10, PCDHB11, PCDHB12, PCDHB14, PCDHB16, PCDHB2, PCDHB8, PCDHB9, PCSK9, PDE4DIP, PDGFB, PDIK1L, PDLIM1, PELI2, PHACTR3, PIP5K1B, PLA2G10, PLAAT1, PLAAT4, PLEKHB1, PLEKHG1, PLEKHS1, PMCH, PNMA2, PON1, PPM1E, PPP1R14D, PPP1R1C, PRICKLE2, PROC, PRODH, PRPS2, PRR15L, PRR29, PRUNE2, PTCRA, PTGIS, PTPN22, PTX3, PXN, PYGO1, RARRES2, RASD1, RGCC, RGS2, RHOD, RNF217, RNF43, ROPN1, RPS6KA5, RRAD, RTN4R, RTP3, SATB2, SBK1, SCNN1A, SCUBE3, SEC14L3, SEC14L4, SEMA3D, SEMA4B, SEMA4G, SEMA5B, SERPINA11, SERPINB7, SESN3, SH2D1A, SH2D2A, SH3PXD2A, SH3PXD2B, SLAMF7, SLC13A3, SLC13A5, SLC16A14, SLC16A6, SLC16A9, SLC29A3, SLC37A2, SLC45A2, SLC4A8, SLC60A1, SLC8A2, SLCO2A1, SLIT2, SMPDL3B, SNTB1, SNTG2, SOCS1, SOD2, SOD3, SORCS3, SOX2, SOX21, SOX4, SP9, SPATA9, SPINK2, SPOCD1, SPOCK2, SPTB, SPZ1, ST6GALNAC1, STK31, SULT1A4, SULT2B1, SUSD2, SYNE4, SYNPO, SYNPO2L, SYT13, SYT8, SYTL2, TAF1B, TAX1BP3, TCN2, TDRD9, TENM2, TGM2, THOC1, TLE2, TM4SF19, TM4SF4, TM7SF2, TMEM132B, TMEM139, TMEM158, TMEM26, TMEM63C, TMEM74, TMPRSS11E, TMPRSS12, TMT1B, TNFSF10, TNFSF13B, TNNI2, TP53, TP53INP1, TRIB2, TRIM36, TSPAN1, UBE3D, UCN2, UNC5CL, USH1C, VCF2, VNN1, VSIG8, VSNL1, VSTM2A, VSTM2L, VTCN1, WTAP, XAGE2, YBX2, ZBED2, ZBTB47, ZC3H12C, ZEB1, ZEB2, ZNF114, ZNF397, ZNF517, ZNF705A
